Paper: PMC10243636
Gene lists read by software from the paper's tables and supplementary files (Rummagene). Names were converted to human gene symbols, whatever the organism studied; row order is not kept.

Column: pone.0286756.s007.xlsx-Sheet_1-Gene_names
Caption: WT, MIC26 and MIC27 KOs. The list of detected peptides is presented in the **S1 Data**  Excel sheet of mass spectrometry analysis.The excel sheet depicts all identified peptides from mass spectrometry analysis of HEK293 WT, MIC26 and MIC27 KO cell lines, which were isolated from an SDS gel, having a molecular weight of ≈ 47–63 kDa. Sheet 1 contains all detected proteins, while sheet 2 is filtered only for mitochondrial proteins identified from Gene Ontology (GO) cellular compartments.(XLSX)  Click here for additional data file
Genes (1178): PRPSAP1, FUS, TALDO1, RPL19, TOR1B, M6PR, HSPA5, PURA, HMOX2, CCT6A, LIN28B, RUVBL1, MTHFD2, CASP8, SEPHS1, LRRC59, PLEKHF1, ANXA7, PPID, NUF2, ABCF1, RPL15, EIF2S2, RPS4X, PGP, NSDHL, PBK, FUCA1, EXOSC7, EIF4A3, PTGR3, GSR, FECH, PRKAR2A, PPT1, UBFD1, UQCRC1, TRABD, API5, TSLIG3C, FLOT1, PDHX, PPME1, RRS1, HSD17B4, OXA1L, ATG4B, GNAQ, ADH5, CWC15, LDHA, NPEPPS, MAPK9, ALDH2, AKR7A2, SMU1, PDCD2L, CLTC, RSL1D1, BCAT1, CRTAP, FKBP4, NUP35, CNN2, POLR1F, ETF1, SSB, DHCR24, UAP1, DUSP11, PGD, DNAJB11, COQ8A, ITM2B, YWHAB, PPP2R5C, QTRT2, PSMA1, PDCL3, PRMT1, GNAI3, DDRGK1, INPP5K, POLB, APEX1, PGK1, NUP42, MYG1, ERP29, EIF6, UBXN1, NOSIP, SELENOI, RPS8, TUBA1C, CDC73, RBMX, RCC1, XXYLT1, PA2G4, TXNL1, B3GAT3, MRM3, CNOT11, MPI, PSMC6, HAUS7, RPF1, ACTB, TUBA1B, C19orf47, MICU1, GOT2, CANX, RIMOC1, RTCB, ATP6V1H, NDRG1, CBR3, DDI2, AAMP, ALDH7A1, NADK2, DPH5, CNP, CAP1, NTHL1, FSCN1, ADK, VDAC3, LTA4H, HSDL2, MAPK1, LCMT1, SFXN1, OTULIN, RBM34, HDHD5, PELO, RBBP7, DHPS, KIN, DCPH1, OSGEP, CYP20A1, SDSL, ADPRS, FKBP3, NOC4L, B4GAT1, ZFPL1, BLMH, ORC5, MRI1, SELENBP1, MTCH1, NSFL1C, PPP4C, KYAT1, PRDX6, AASS, CALU, UQCRC2, PDXK, ACTBL2, FUCA2, SERBP1, ATP1B3, RBM4, MLEC, LRPAP1, KPNA2, KYAT3, TRMT11, CCNH, PNMA2, TPM3, MARCKSL1, PPA2, ARMC6, MRPL3, HNRNPL, CA8, CACYBP, SRP54, CHID1, CSE1L, BCKDK, POLDIP2, GTF2I, TRMU, QNG1, MRPS9, DARS1, IDH1, YBX3, PGGT1B, LAP3, RPL13, NELFE, PGAM1, RPSA, SUCLG2, PLD3, HPF1, CYP4X1, VRK1, SMARCB1, VPS37B, CBX8, PPP1CA, PSMC4, RPL3, HSPBP1, TUBB, PGAM5, LBR, GSK3A, RPN1, ARPC1B, OCIAD1, PTPA, STX18, MAT2A, MAPRE1, MATR3, TRA2B, ACAA2, CXADR, GNAO1, GRWD1, MRPS22, VIM, LZTFL1, RWDD1, H1-3, KPNB1, TMEM201, ALDOA, DPF2, HSPD1, PBDC1, ERLIN1, JUN, LUC7L2, PRRC1, SCAMP1, NONO, AUP1, ATL1, HSD17B12, DNAJC8, HADHB, EIF2B3, DDX47, WDR73, SURF6, TXNRD1, PSMC2, RPS3A, WDR5, TRUB1, PLS3, PARP1, TRMT5, PDCD2, SMNDC1, AIMP2, GNAS, RPRD1B, YWHAH, PARVA, SCLY, WDR74, GMDS, CLIC1, ASRGL1, CAND1, FASN, GNB2, CCDC137, APTX, PRKACB, RPS3, NANS, ATP5F1B, DNAJA1, HAUS4, CDC123, BZW1, TUBAL3, PRPF38A, PSMC1, PABPN1, DHX9, RAD51C, PPP2R1A, ALYREF, MRPS30, CAB39, CHN1, L2HGDH, HSPA8, SLC25A46, NOLC1, EIF3E, RANGAP1, RALY, PPP1R8, NAPA, EIF3B, PMPCB, QKI, EIF3I, ATAD1, PRPS1, CS, RNF14, CYRIB, ATIC, PUF60, MDH2, WDR77, YBX1, POLR3F, TXNDC5, DHODH, RBBP4, TOR1A, DCTN2, DARS2, POLR1E, ADRM1, MRPL39, CSNK2A2, RARS1, CARS2, NUDT5, KPNA3, LANCL2, ATP1B1, BCKDHA, PHKG2, SH3GL2, NXN, BKGD, PLIN3, TRA2A, IDH2, PEPD, SRSF1, NLE1, MYO5C, EEF1B2, NHERF1, NSUN5, WARS1, VDAC2, TOMM40, BROX, NAA30, FAH, FIBP, CRKL, HSPA14, SYNE1, SMS, POFUT1, SPTLC1, SERPINB1, CHORDC1, CCT4, POFUT2, PPP6C, CHMP5, NUDT19, NFS1, SFPQ, PQBP1, PHB2, ALDH5A1, SUMF2, ALAD, FEN1, PPP1CC, STRAP, TSFM, HMCES, DNAJA2, TMEM43, NDUFA10, TBCB, CORO1C, PRPF4, FAR1, GNB4, STX12, PSMD11, MAPK3, NECAP1, BCKDHB, ALDH1B1, PUS1, SEC13, GOLPH3, ULK3, ENO2, EBNA1BP2, ALDH9A1, PRMT5, H1-10, RCC1L, GLS, THOC6, RFC4, ACTR2, EIF4A2, FDFT1, CIAPIN1, ATP6V0D1, PHF6, ISY1, DFFB, DAZAP1, FH, TIAL1, MAPK14, CBR1, LMAN1, ATP6V1D, STAU1, RBMX2, RRM2B, CASTOR2, PKM, TRIM4, OTUD6B, NDUFS2, ARFGAP1, ACTR3, HAT1, PDIA6, ISYNA1, SCML1, ERLIN2, CELF1, MORF4L1, YWHAE, TPP1, SIRT2, HNRNPD, HSPA4, CD2BP2, ASB6, NUCLEOLIN, RNASEH2B, PIP4K2C, KRT19, LACTB2, TRIP6, MAPRE2, RNPS1, WDR4, RRP7A, B3GALT6, EIF3G, KRT18, IKBKG, EEF1A2, SRM, PPOX, BCS1L, NUDT9, NDRG3, F11R, DNAJA3, PRPSAP2, CSNK1A1, AGK, HNRNPH1, SMAP2, NDUFA9, STUB1, PSPC1, NGDN, NCLN, PSMD3, GALK1, MAP2K2, TUBB6, VCL, VTA1, YWHAZ, GLRX3, AGPAT5, HTRA2, XRCC6, TSLIG3A, SFXN4, HNRNPA3, ECSIT, ZRANB2, TIMM50, PTBP3, UBA2, SH3GLB2, CAPZA1, RTF2, RTCA, ASNS, CCT5, PSMF1, BABAM2, AHSA1, AURKB, VPS35, ALG5, ATPAF1, ARG2, STK26, MRPS35, MCAT, NPM1, ADPGK, PCBP2, EIF3J, LDHB, RNASEH2A, PRDX4, PPM1F, NAP1L1, ELAVL1, DHRS7, NOP56, CKB, CCT8, PDIA4, SGPL1, PAWR, DEK, MAT2B, DNAAF10, MACROH2A1, NEU1, VCP, MBD3, NDUFAF7, RCC2, G3BP1, RBM17, FLAD1, COPS5, RPF2, PPAT, MAPRE3, ACADM, RBM42, UBA3, DBT, DHCR7, NARS1, PTPN1, RNH1, HLA-A, BCCIP, WBP2, AAR2, PSMC5, SHMT2, HSDL1, TTC38, CLTA, CFDP1, GSS, CDK9, POLD2, IDH3G, RPA2, TMOD3, TMX1, MYBBP1A, TUBB4A, SRSF7, PSMD7, ARFIP2, CCT2, SCRN3, CCDC59, TM9SF3, MLST8, SLC1A5, HIBCH, QTRT1, SMN1, TOMM34, SGTA, HGH1, PSMG1, PPM1G, MAP2K3, PEG10, BABAM1, ERP44, PHGDH, VARS1, SCCPDH, GFUS, ECH1, ILF3, KHDRBS1, GRSF1, VAT1, SNX6, IMPDH2, UCHL5, RPS5, PI4K2A, EIF3M, NAMPT, EIF3D, DPH1, NFYC, PLRG1, RUVBL2, CFAP298, MRPL4, CASP7, IPO7, RRM2, RPL4, RRP9, CTSD, C1QBP, ANP32A, MSI1, ATP5F1C, SCRN1, NAGK, GDI2, VPS26B, CCDC51, DCP2, STT3A, DRG1, AIDA, EEF1G, PCBP1, PPP2R2A, LPCAT2, MED4, NOB1, PAIP1, ATP5F1A, GSK3B, PDHA1, PPP2R5E, PREB, ATP6V1B2, TTC1, LMAN2, RBM4B, U2AF2, PDHB, PDK1, SYAP1, EPCAM, AAAS, DDX49, GALM, PHB1, HNRNPF, PYCR2, NAP1L4, PDK3, UHRF1, PIGA, DIMT1, RPS6, SYNCRIP, VPS36, RPL7A, CAPZA2, PDLIM1, ORC4, TMX4, MVD, THOC3, TCP1, IGBP1, BAG5, MPST, PRIM1, RANBP1, WARS2, TUBB2A, RPS2, ASAH1, TNPO1, BRIX1, GNL3, EIF2B2, CHMP4B, SLC29A1, TFB2M, DDX17, AIP, GNA13, POLDIP3, GET3, HNRNPH2, APMAP, ALG11, BLVRA, NOL7, MCL1, ACAT1, CTBP2, BCAT2, EARS2, P4HB, SH3GL1, GIPC1, FBXO22, ATG3, G6PD, LYAR, PMPCA, AKR1B1, SNRNP70, DXO, NSMCE3, SAE1, MRPL1, CHMP4A, RCCD1, HEXA, H4C1, AHCY, TBL2, ABCE1, TSEN34, MTARC1, AK2, RPS7, NT5DC2, TBC1D13, ANXA1, DNAJC9, DDX21, ARHGAP1, GTF2H4, TMX2, SRSF6, IKBIP, TMPO, ACTN4, NUDT12, GLA, NIFK, PAK1IP1, CRYZ, ACTR10, ERI1, MRPS31, PSMD14, MRPL44, SDF4, IPO5, CSK, MTFR1L, MACROH2A2, CYP51A1, YWHAG, ACAA1, MDH1, PPP1R7, GPN1, FTSJ1, SF3A3, ZMPSTE24, RNF2, UGP2, AP2M1, CTBP1, SAMM50, CSNK1D, POLR3D, HLA-B, ERLEC1, ACAT2, ATXN10, TARBP2, GNAI1, IDH3A, RPL6, PSMD4, ACTL6A, HSP90AA1, DDOST, RPRD1A, LPCAT1, DDX5, HNRNPH3, PITPNA, PCID2, TWF2, TTN, RMND5A, RBM39, VDAC1, IMPDH1, PSMD13, ACTR1B, RTN4, RPL7, FAM20B, TTC5, SKP2, PAAF1, FKBP8, TWF1, COPS3, ERAL1, PSMA4, STX7, HAX1, DAP3, UROD, HM13, LIPA, PSMD6, WDR41, CCT7, SH3GLB1, PSME3, HNRNPK, ZCCHC3, CTH, TRMT10C, FBL, ARPC1A, MAPK8, ADSS2, MRPS27, CASP3, PDIA3, PABPC4, GTPBP3, DDX39B, TFB1M, THUMPD1, FRA10AC1, ABAT, ETFA, HSPA9, UBA1, EIF4A1, HNRNPR, SPOUT1, ADSL, TUBB8, EXOSC8, KCTD12, RLIG1, PRPF8, FAF2, SF3B4, WDR12, GDI1, C17orf75, RBM22, PPIE, TTC4, DDX39A, UFD1, BUB3, COPS6, PITPNB, PRIM2, RACK1, KATNA1, TSR3, SORD, CSNK1E, MICU2, ZNF428, DNAJB1, PHAX, RFC2, GPI, CPVL, EFNB2, HNRNPU, EGLN1, POLR1C, SCAMP2, PRPS2, DDX6, TSLIG3B, EEF1D, NDUFV1, EPHX1, GNAI2, PSMD12, EFNB1, TBCC, HIF1AN, YARS2, MAP2K4, HNRNPC, TKT, OLA1, ALG1, SSRP1, SLC25A11, XRCC3, TRNT1, TUBB4B, DKC1, GANAB, HNRNPDL, ASS1, ENO1, HARS2, LANCL1, TPI1, DCAF13, C1orf35, SARS2, PRPF19, RPL8, NT5DC1, YARS1, ACTR1A, ACADSB, TEX264, MINPP1, YWHAQ, GMPPA, NUP37, EWSR1, KRR1, UBE2Z, DFFA, GNB1, DDAH1, PPA1, PNP, PRKAR1A, RFC5, STIP1, OAT, DLD, TES, MTX1, CDC37, PIGK, EIF3F, H1-4, STAMBP, CRYZL1, CRK, MRPL38, RCN1, UFSP2, CPNE3, HMBS, CTU1, SEH1L, HSP90B1, SSR1, EEF2, DBNL, BSG, AAGAB, ALDH3A2, GRHPR, CALR, CELF2, ARPC2, AP1M1, EXOSC3, NUP43, TP53, HDGF, SMYD5, PSIP1, PRKAR2B, DCAF7, PM20D2, CMAS, COQ9, ALDH1A2, RRP1, HSPH1, TRIP13, ECI2, COPS4, COQ6, HARS1, NME7, EPRS1, FSAF1, FASTKD2, OXCT1, ZNF787, CPOX, LASP1, HMGCS1, IMP4, GSTO1, CLNS1A, COPS2, EMD, GART, CNDP2, CCT3, RAN, ACTG1, ANP32E, AIMP1, MCM3, RIOX2, AKT1S1, KTI12, DCPS, BZW2, SUGT1, TIA1, HSP90AB1, SNX5, MAK16, ARFIP1, EIF3H, JMJD6, PRDX1, MAP2K1, IDH3B, UMPS, PPP1CB, TIMM44, TUBB2B, AP3M1, MKRN2, BPNT1, IVD, LRPPRC, PON2, TARS1, KHSRP, CCAR2, NUDCD3, UBLCP1, SARNP, UTP15, GMPPB, MBNL1, ACOT7, SERPINH1, NUCKS1, GAPDH, STOML2, SNRNP40, MRPS5, HNRNPAB, GOT1, WDR18, SRSF5, LPGAT1, FNTA, FHL1, LUC7L, SYPL1, TYMS, PCNA, PSAT1, ILF2, ANXA5, CRLF3, NAPG, AKR1A1, NUDC, GMPR2, PAICS, SGTB, AURKA, GGH, PRKAG1, NUMA1, NACA, H1-2, VPS26A, ZNHIT2, NUBP1, GLUL, BPNT2, CAMK1D, MSI2, ALKBH5, SNX17, FDXR, RRP15, EFTUD2, DLST, CNN3, IST1, PTBP1, FBXL20, BYSL, ABHD12, GK2, MPG, RABEPK, CENPV, SLC25A24, XRCC5, SUCLA2, RCN2, LCP1, CIAO1, DRG2, TCEA1, EIF2S1, FDPS, DNAJB12, MOCS3, AASDHPPT, PSMC3, HNRNPA0, TUBB3, ACTR6, SKIC8, FKBP5, PURB, NCOA5, RPL5, ACOT8, RP2, METAP1, RPL10A, GCDH, ALDOC, PAFAH1B1, ANXA11, CSTF1, OTUB1, ESD, CDK6, HNRNPM, SERPINB6, TRIM28, GDAP1, NIF3L1, FLOT2, RAE1, RFC3, POLR2C, SLC16A1, CDV3, SHMT1, ZNF346, CPNE1, ATP6V1C1, TRAP1, RPP40, PIH1D1, ACOX1, RCL1, FBLL1, TUFM, MRPL37, MTHFD1, ACOT9, IBA57, DYNC1LI2, GLT8D1, SCAMP3, GLOD4

Column: pone.0286756.s007.xlsx-Sheet_2-Gene_names
Genes (261): DNAJA3, VDAC2, NAPG, ACOT7, MRPS5, RPS3, BCKDK, ATPAF1, OAT, YWHAH, HSPA4, HSDL1, HARS1, GTPBP3, UQCRC1, PDK3, ECH1, PGAM5, MCAT, ALDH7A1, GDAP1, UBA1, ECI2, PPP6C, NDUFV1, GOLPH3, TRNT1, SFXN4, CPNE3, LACTB2, CANX, IVD, NUDT9, MDH2, MTHFD1, MYG1, FIBP, CWC15, L2HGDH, AGPAT5, PPP2R1A, MRPL1, PON2, UQCRC2, DAP3, RACK1, MTARC1, YWHAZ, DCPS, TRMU, OXCT1, TRAP1, MRPS9, TOMM40, ASS1, DARS2, BCAT2, NIF3L1, NTHL1, GK2, DLST, SLC25A11, ANXA1, HADHB, BCS1L, DHODH, NADK2, MAPK3, GSR, BCKDHB, ABCE1, CCDC51, RRM2B, FH, ALDH1A2, VPS35, TYMS, LRPPRC, QTRT1, PKM, MRPL37, PHB1, PYCR2, GCDH, CPOX, CNP, ATP5F1A, VDAC1, MAP2K1, PTPN1, NFS1, SORD, PSMC5, SAMM50, NDUFAF7, TOMM34, IDH3B, PPA2, CYRIB, APEX1, ACOT9, ABAT, PMPCB, DBT, MPG, POLDIP2, AGK, GSK3A, ATP5F1B, MRPS31, ETFA, MCL1, TMX2, GPN1, MRM3, DLD, HSPA9, SUCLG2, ADPRS, MAPK8, MTCH1, IDH3A, COQ8A, MAPK9, TIMM44, XRCC3, ARG2, FECH, BSG, COQ9, ATP5F1C, PDHX, YARS2, YWHAE, ERAL1, MRPS30, OXA1L, TRUB1, QTRT2, ADH5, SARS2, IBA57, KYAT3, SUCLA2, MICU2, MRPL4, AKR1B1, SHMT2, C1QBP, HSPD1, PDHB, TRMT10C, TFB1M, DDAH1, NGDN, MRPL3, HSP90AB1, MPST, HSDL2, ACADSB, HSP90AA1, SLC25A24, LRRC59, WARS2, BAG5, DDX6, GSK3B, YWHAQ, MTFR1L, MRPS35, CCAR2, PUS1, PDHA1, MRPS22, AK2, ACADM, MICU1, DNAJA1, TIMM50, FKBP4, COQ6, SFXN1, ACAA2, CLIC1, MRPL44, FKBP8, EARS2, MRPL38, FEN1, MAPK1, ADSS2, YWHAG, GOT2, NDUFA10, HAX1, HDHD5, ALDH1B1, SH3GLB1, STOML2, HSPA5, PI4K2A, ECSIT, TUFM, TXNRD1, MRPL39, GLUL, PPP2R2A, KYAT1, PMPCA, ILF3, CARS2, PDK1, SIRT2, NDUFA9, MRPS27, ACAT2, DDX21, MAPK14, IDH2, HSP90B1, MAP2K2, ALDH2, PHB2, TSFM, GRSF1, PPP1CC, TRMT5, TP53, YWHAB, FDXR, FASTKD2, BCAT1, AASS, HTRA2, MTHFD2, ACAT1, PPOX, CIAPIN1, HIBCH, BCKDHA, GLS, NDUFS2, FLAD1, HARS2, SLC25A46, IDH1, CS, VAT1, DIMT1, SCCPDH, RAD51C, IDH3G, VDAC3, PARP1, PRDX6, TFB2M, GLOD4, ALDH5A1, CASP8, RCC1L, UCHL5
